Gene lists read by software from the paper's tables and supplementary files (Rummagene). Names were converted to human gene symbols, whatever the organism studied; row order is not kept.

Genes (200): RORB, MMP21, HES5, POU3F2, HOXB8, HOXC6, PRICKLE2, ACTA1, ATP2A1, ANKRD65, FOXA1, COL2A1, GPR21, NKX6-2, ZC4H2, FKBP10, LTBP1, SALL1, MYH2, TEKT2, ADAMTS10, SDC3, SALL3, DNAH9, EMX1, MATN2, FOXB1, CTTNBP2, RAB38, ENTPD2, TSPAN18, PRICKLE1, PNP, HOXD1, SLC7A8, CDX2, COL11A1, KLHL31, MUC19, DKK3, ATP6V0D1, GPRC5C, IRX1, OLIG3, SLC16A3, CYP26A1, IQUB, HOXA1, FAM181A, RSPO2, TUBB3, EGR2, AKAP12, PLPP3, MYL11, FOXA2, EFCAB6, HOXA3, FOXD2, FZD4, STOX1, SAPCD2, WNT11, DMBX1, ACTC1, APCDD1, ZNF41, JHY, GPR37L1, RNF220, CRISP2, CRTAP, WNT2B, CYYR1, IRX2, TNFRSF19, NEUROG2, VSX1, STMND1, MTCL1, VGLL3, COL9A1, EN2, HOXA7, TRIL, NBEA, RIN2, CYP2J2, NKX6-1, FLNC, ROR2, UPK2, NEUROG1, KNG1, NOVA1, TTN, GPR34, ST6GAL1, LHX5, FZD10, BEAN1, NRP1, BARHL1, ELAVL3, AXIN2, SHE, EFEMP2, ITGA5, ADAMTSL4, KLHL41, ITGA2, FGL2, ZIC3, KCP, KCTD12, SHH, CCDC39, PCDH18, NEUROD4, HOXC8, RHBDL3, OLIG2, ARX, BMP2, PSKH1, THBS4, MYB, VENTX, CAV1, RFX4, ETS1, PAPPA, CLDN5, ATP6V1A, NGFR, LHX9, BARHL2, LRRC36, CCDC78, ONECUT2, PLOD2, CFAP52, POU3F3, WNT4, TGFBI, MYL1, DMRT2, EBF2, GBX2, FLI1, SHISA2, PLEKHG4B, DLEU7, KIAA2012, TBXT, COL5A1, POU3F4, FGF3, CRABP2, HOXB7, THBS3, NOS1, METRNL, BHLHE22, SAMD11, LRAT, FAM181B, SP5, GRPEL2, DRC11, CBX6, COL8A1, LHX1, CDX4, NKX2-8, FOXJ1, TWIST2, PTCH1, CDK5R1, INSM1, FOXH1, HSPG2, HEPACAM2, PAX3, COL9A2, SFRP1, SYNE1, CFAP100, TTC6, ACKR3, PFKFB3, CALU, MAB21L1, MN1, EMILIN3, PPP1R18, SAXO2, TUBB2B, ANGPTL7, WNT1
Column: mmc2.xls-chor-Pinh_vs_chor-wNames-Human_symbol
Caption: both pnhd and chordin RNAs when compared with the cells expressing chordin RNA alone (**Table S2**)  Table S2. Genes differentially expressed in the ectoderm of embryos injected with chordin and pnhd RNAs when compared with only chordin RNA, related to figures 5, 6, and S6

Paper: PMC8188501
